Paper: PMC3174873
Source: Rummagene, which extracts columns of genes from supplementary tables. Genes are given as human symbols even where the study used another organism, and not in the table's order.

Column: 1756-9966-30-77.nxml--Gene
Caption: the genes with differential expression (more than 2 fold), we selected 15 genes (Table **3**)  The effect of HIF-1α on angiogenic gene expressionTNCIL6VEGF-ATNFAIP6PDGFCIL1R1FN1MYOCDHMOX1MMP28MMP14GLUT1GLUT2SOCS2IGFBP3IGF1RCYR61
Genes (8): SLC2A1, SLC2A2, MMP14, GAPDH, FN1, PDGFC, IL6, MMP28

Column: 1756-9966-30-77.nxml--Gene_Symbol
Genes (16): IGF1R, CCN1, PDGFC, SLC2A1, MYOCD, FN1, MMP28, IL1R1, TNFAIP6, MMP14, SLC2A2, IGFBP3, HMOX1, IL6, TNC, SOCS2
